Paper: PMC5722201 (part 13 of 14)
Source: Rummagene, which extracts columns of genes from supplementary tables. Genes are given as human symbols even where the study used another organism, and not in the table's order.

Column: NIHMS74480-supplement-Supplementary_Dataset_2.xlsx-S1_Gene_signatures_List-Unnamed_633; NIHMS74480-supplement-Supplementary_Dataset_3.xlsx-S1_Gene_sets_full_List-Unnamed_633
Caption: lines and their corresponding parental tissues against 159 published cancer gene-sets (Fig. 3d and **Supplementary Datasets 2**)
Genes (5): CASP4, CD46, DGKG, RAB5IF, SCN8A

Column: NIHMS74480-supplement-Supplementary_Dataset_2.xlsx-S1_Gene_signatures_List-Unnamed_634; NIHMS74480-supplement-Supplementary_Dataset_3.xlsx-S1_Gene_sets_full_List-Unnamed_634
Caption: lines and their corresponding parental tissues against 159 published cancer gene-sets (Fig. 3d and **Supplementary Datasets 2**)
Genes (5): NCOA3, RDX, SLC6A18, TAF1D, ZNF106

Column: NIHMS74480-supplement-Supplementary_Dataset_2.xlsx-S1_Gene_signatures_List-Unnamed_635; NIHMS74480-supplement-Supplementary_Dataset_3.xlsx-S1_Gene_sets_full_List-Unnamed_635
Caption: lines and their corresponding parental tissues against 159 published cancer gene-sets (Fig. 3d and **Supplementary Datasets 2**)
Genes (5): ANXA2R, DDIT4, NTNG2, RMDN1, UBE3B

Column: NIHMS74480-supplement-Supplementary_Dataset_2.xlsx-S1_Gene_signatures_List-Unnamed_636; NIHMS74480-supplement-Supplementary_Dataset_3.xlsx-S1_Gene_sets_full_List-Unnamed_636
Caption: lines and their corresponding parental tissues against 159 published cancer gene-sets (Fig. 3d and **Supplementary Datasets 2**)
Genes (5): DBP, MTX3, OR6K2, TMED4, ZDHHC14

Column: NIHMS74480-supplement-Supplementary_Dataset_2.xlsx-S1_Gene_signatures_List-Unnamed_637; NIHMS74480-supplement-Supplementary_Dataset_3.xlsx-S1_Gene_sets_full_List-Unnamed_637
Caption: lines and their corresponding parental tissues against 159 published cancer gene-sets (Fig. 3d and **Supplementary Datasets 2**)
Genes (5): ATF3, CREBBP, RAD21, ZCCHC2, ZMAT2

Column: NIHMS74480-supplement-Supplementary_Dataset_2.xlsx-S1_Gene_signatures_List-Unnamed_638; NIHMS74480-supplement-Supplementary_Dataset_3.xlsx-S1_Gene_sets_full_List-Unnamed_638
Caption: lines and their corresponding parental tissues against 159 published cancer gene-sets (Fig. 3d and **Supplementary Datasets 2**)
Genes (5): P4HA2, PDE2A, PYY, SEC61B, TADA1

Column: NIHMS74480-supplement-Supplementary_Dataset_2.xlsx-S1_Gene_signatures_List-Unnamed_639; NIHMS74480-supplement-Supplementary_Dataset_3.xlsx-S1_Gene_sets_full_List-Unnamed_639
Caption: lines and their corresponding parental tissues against 159 published cancer gene-sets (Fig. 3d and **Supplementary Datasets 2**)
Genes (5): AFF4, ARHGAP22, PARP1, PGAP4, SEC23IP

Column: NIHMS74480-supplement-Supplementary_Dataset_2.xlsx-S1_Gene_signatures_List-Unnamed_641; NIHMS74480-supplement-Supplementary_Dataset_3.xlsx-S1_Gene_sets_full_List-Unnamed_641
Caption: lines and their corresponding parental tissues against 159 published cancer gene-sets (Fig. 3d and **Supplementary Datasets 2**)
Genes (5): CANX, ERRFI1, GRID1, GTF2IRD2, IMPA1

Column: NIHMS74480-supplement-Supplementary_Dataset_2.xlsx-S1_Gene_signatures_List-Unnamed_642; NIHMS74480-supplement-Supplementary_Dataset_3.xlsx-S1_Gene_sets_full_List-Unnamed_642
Caption: lines and their corresponding parental tissues against 159 published cancer gene-sets (Fig. 3d and **Supplementary Datasets 2**)
Genes (5): ESPL1, HSP90AB1, MRPL24, MUCL3, PIK3C2G

Column: NIHMS74480-supplement-Supplementary_Dataset_2.xlsx-S1_Gene_signatures_List-Unnamed_643; NIHMS74480-supplement-Supplementary_Dataset_3.xlsx-S1_Gene_sets_full_List-Unnamed_643
Caption: lines and their corresponding parental tissues against 159 published cancer gene-sets (Fig. 3d and **Supplementary Datasets 2**)
Genes (5): ADGRG1, DNAH3, PHOSPHO2, TIMM10, UBE2T

Column: NIHMS74480-supplement-Supplementary_Dataset_2.xlsx-S1_Gene_signatures_List-Unnamed_644; NIHMS74480-supplement-Supplementary_Dataset_3.xlsx-S1_Gene_sets_full_List-Unnamed_644
Caption: lines and their corresponding parental tissues against 159 published cancer gene-sets (Fig. 3d and **Supplementary Datasets 2**)
Genes (5): CSAG2, KLF13, NR2F1, TP53I3, WDR45B

Column: NIHMS74480-supplement-Supplementary_Dataset_2.xlsx-S1_Gene_signatures_List-Unnamed_646; NIHMS74480-supplement-Supplementary_Dataset_3.xlsx-S1_Gene_sets_full_List-Unnamed_646
Caption: lines and their corresponding parental tissues against 159 published cancer gene-sets (Fig. 3d and **Supplementary Datasets 2**)
Genes (5): AGO1, DGKB, LMO2, MRPL44, NOA1

Column: NIHMS74480-supplement-Supplementary_Dataset_2.xlsx-S1_Gene_signatures_List-Unnamed_647; NIHMS74480-supplement-Supplementary_Dataset_3.xlsx-S1_Gene_sets_full_List-Unnamed_647
Caption: lines and their corresponding parental tissues against 159 published cancer gene-sets (Fig. 3d and **Supplementary Datasets 2**)
Genes (5): ARV1, MLLT6, MTDH, STK17B, TRIB2

Column: NIHMS74480-supplement-Supplementary_Dataset_2.xlsx-S1_Gene_signatures_List-Unnamed_648; NIHMS74480-supplement-Supplementary_Dataset_3.xlsx-S1_Gene_sets_full_List-Unnamed_648
Caption: lines and their corresponding parental tissues against 159 published cancer gene-sets (Fig. 3d and **Supplementary Datasets 2**)
Genes (5): CCT8, DNAI4, FADS1, PRKAG1, SENP2

Column: NIHMS74480-supplement-Supplementary_Dataset_2.xlsx-S1_Gene_signatures_List-Unnamed_649; NIHMS74480-supplement-Supplementary_Dataset_3.xlsx-S1_Gene_sets_full_List-Unnamed_649
Caption: lines and their corresponding parental tissues against 159 published cancer gene-sets (Fig. 3d and **Supplementary Datasets 2**)
Genes (5): CDCA8, DYNLL2, LCOR, NAV2, SIMC1

Column: NIHMS74480-supplement-Supplementary_Dataset_2.xlsx-S1_Gene_signatures_List-Unnamed_650; NIHMS74480-supplement-Supplementary_Dataset_3.xlsx-S1_Gene_sets_full_List-Unnamed_650
Caption: lines and their corresponding parental tissues against 159 published cancer gene-sets (Fig. 3d and **Supplementary Datasets 2**)
Genes (5): ATP2A2, CABLES2, LACRT, MPV17L, TWF2

Column: NIHMS74480-supplement-Supplementary_Dataset_2.xlsx-S1_Gene_signatures_List-Unnamed_652; NIHMS74480-supplement-Supplementary_Dataset_3.xlsx-S1_Gene_sets_full_List-Unnamed_652
Caption: lines and their corresponding parental tissues against 159 published cancer gene-sets (Fig. 3d and **Supplementary Datasets 2**)
Genes (5): AP3S1, NEDD8, RUSC1, SCN11A, YES1

Column: NIHMS74480-supplement-Supplementary_Dataset_2.xlsx-S1_Gene_signatures_List-Unnamed_653; NIHMS74480-supplement-Supplementary_Dataset_3.xlsx-S1_Gene_sets_full_List-Unnamed_653
Caption: lines and their corresponding parental tissues against 159 published cancer gene-sets (Fig. 3d and **Supplementary Datasets 2**)
Genes (5): DTD1, MRPS7, MTF1, SEMA6D, USP2

Column: NIHMS74480-supplement-Supplementary_Dataset_2.xlsx-S1_Gene_signatures_List-Unnamed_656; NIHMS74480-supplement-Supplementary_Dataset_3.xlsx-S1_Gene_sets_full_List-Unnamed_656
Caption: lines and their corresponding parental tissues against 159 published cancer gene-sets (Fig. 3d and **Supplementary Datasets 2**)
Genes (5): FHL1, HOMEZ, MCM4, MIER3, PHPT1

Column: NIHMS74480-supplement-Supplementary_Dataset_2.xlsx-S1_Gene_signatures_List-Unnamed_657; NIHMS74480-supplement-Supplementary_Dataset_3.xlsx-S1_Gene_sets_full_List-Unnamed_657
Caption: lines and their corresponding parental tissues against 159 published cancer gene-sets (Fig. 3d and **Supplementary Datasets 2**)
Genes (5): CYC1, EIF3M, FOXO3, HSPB1, SERPINF1

Column: NIHMS74480-supplement-Supplementary_Dataset_2.xlsx-S1_Gene_signatures_List-Unnamed_658; NIHMS74480-supplement-Supplementary_Dataset_3.xlsx-S1_Gene_sets_full_List-Unnamed_658
Caption: lines and their corresponding parental tissues against 159 published cancer gene-sets (Fig. 3d and **Supplementary Datasets 2**)
Genes (5): CD46, CSAG3, GRIK1, SUB1, USP3

Column: NIHMS74480-supplement-Supplementary_Dataset_2.xlsx-S1_Gene_signatures_List-Unnamed_659; NIHMS74480-supplement-Supplementary_Dataset_3.xlsx-S1_Gene_sets_full_List-Unnamed_659
Caption: lines and their corresponding parental tissues against 159 published cancer gene-sets (Fig. 3d and **Supplementary Datasets 2**)
Genes (5): LY75, NSMCE2, RNF187, SMARCA1, TGIF2LX

Column: NIHMS74480-supplement-Supplementary_Dataset_2.xlsx-S1_Gene_signatures_List-Unnamed_660; NIHMS74480-supplement-Supplementary_Dataset_3.xlsx-S1_Gene_sets_full_List-Unnamed_660
Caption: lines and their corresponding parental tissues against 159 published cancer gene-sets (Fig. 3d and **Supplementary Datasets 2**)
Genes (5): AHRR, CALU, ITGA8, MAN1C1, MCM3

Column: NIHMS74480-supplement-Supplementary_Dataset_2.xlsx-S1_Gene_signatures_List-Unnamed_661; NIHMS74480-supplement-Supplementary_Dataset_3.xlsx-S1_Gene_sets_full_List-Unnamed_661
Caption: lines and their corresponding parental tissues against 159 published cancer gene-sets (Fig. 3d and **Supplementary Datasets 2**)
Genes (5): COLEC12, ELL2, FAM120AOS, PAGE2, RPL13A

Column: NIHMS74480-supplement-Supplementary_Dataset_2.xlsx-S1_Gene_signatures_List-Unnamed_662; NIHMS74480-supplement-Supplementary_Dataset_3.xlsx-S1_Gene_sets_full_List-Unnamed_662
Caption: lines and their corresponding parental tissues against 159 published cancer gene-sets (Fig. 3d and **Supplementary Datasets 2**)
Genes (5): MYO9A, PSMG1, RSRP1, SAP30L, TES

Column: NIHMS74480-supplement-Supplementary_Dataset_2.xlsx-S1_Gene_signatures_List-Unnamed_663; NIHMS74480-supplement-Supplementary_Dataset_3.xlsx-S1_Gene_sets_full_List-Unnamed_663
Caption: lines and their corresponding parental tissues against 159 published cancer gene-sets (Fig. 3d and **Supplementary Datasets 2**)
Genes (5): MTPN, PPIC, RGPD2, RHEB, ZNF852

Column: NIHMS74480-supplement-Supplementary_Dataset_2.xlsx-S1_Gene_signatures_List-Unnamed_664; NIHMS74480-supplement-Supplementary_Dataset_3.xlsx-S1_Gene_sets_full_List-Unnamed_664
Caption: lines and their corresponding parental tissues against 159 published cancer gene-sets (Fig. 3d and **Supplementary Datasets 2**)
Genes (5): INTS7, LIX1L, MYADM, NCKAP1L, UBE3C

Column: NIHMS74480-supplement-Supplementary_Dataset_2.xlsx-S1_Gene_signatures_List-Unnamed_665; NIHMS74480-supplement-Supplementary_Dataset_3.xlsx-S1_Gene_sets_full_List-Unnamed_665
Caption: lines and their corresponding parental tissues against 159 published cancer gene-sets (Fig. 3d and **Supplementary Datasets 2**)
Genes (5): ADCY6, HHAT, OR2B11, RPL23A, ZMPSTE24

Column: NIHMS74480-supplement-Supplementary_Dataset_2.xlsx-S1_Gene_signatures_List-Unnamed_667; NIHMS74480-supplement-Supplementary_Dataset_3.xlsx-S1_Gene_sets_full_List-Unnamed_667
Caption: lines and their corresponding parental tissues against 159 published cancer gene-sets (Fig. 3d and **Supplementary Datasets 2**)
Genes (5): ALCAM, CNIH1, DTYMK, IL6R, NAV1

Column: NIHMS74480-supplement-Supplementary_Dataset_2.xlsx-S1_Gene_signatures_List-Unnamed_668; NIHMS74480-supplement-Supplementary_Dataset_3.xlsx-S1_Gene_sets_full_List-Unnamed_668
Caption: lines and their corresponding parental tissues against 159 published cancer gene-sets (Fig. 3d and **Supplementary Datasets 2**)
Genes (5): AMPD3, CDK1, GPRASP2, POTEE, RRP36

Column: NIHMS74480-supplement-Supplementary_Dataset_2.xlsx-S1_Gene_signatures_List-Unnamed_669; NIHMS74480-supplement-Supplementary_Dataset_3.xlsx-S1_Gene_sets_full_List-Unnamed_669
Caption: lines and their corresponding parental tissues against 159 published cancer gene-sets (Fig. 3d and **Supplementary Datasets 2**)
Genes (5): ADPRM, EIF1B, MAGEH1, MYL9, SMG5

Column: NIHMS74480-supplement-Supplementary_Dataset_2.xlsx-S1_Gene_signatures_List-Unnamed_670; NIHMS74480-supplement-Supplementary_Dataset_3.xlsx-S1_Gene_sets_full_List-Unnamed_670
Caption: lines and their corresponding parental tissues against 159 published cancer gene-sets (Fig. 3d and **Supplementary Datasets 2**)
Genes (5): DROSHA, MYO10, PRODH, RTL10, TBR1

Column: NIHMS74480-supplement-Supplementary_Dataset_2.xlsx-S1_Gene_signatures_List-Unnamed_671; NIHMS74480-supplement-Supplementary_Dataset_3.xlsx-S1_Gene_sets_full_List-Unnamed_671
Caption: lines and their corresponding parental tissues against 159 published cancer gene-sets (Fig. 3d and **Supplementary Datasets 2**)
Genes (5): ADAM2, IPO9, L1CAM, PLCG1, STRBP

Column: NIHMS74480-supplement-Supplementary_Dataset_2.xlsx-S1_Gene_signatures_List-Unnamed_672; NIHMS74480-supplement-Supplementary_Dataset_3.xlsx-S1_Gene_sets_full_List-Unnamed_672
Caption: lines and their corresponding parental tissues against 159 published cancer gene-sets (Fig. 3d and **Supplementary Datasets 2**)
Genes (5): FOXA3, MFAP5, NGLY1, TFIP11, XPR1

Column: NIHMS74480-supplement-Supplementary_Dataset_2.xlsx-S1_Gene_signatures_List-Unnamed_673; NIHMS74480-supplement-Supplementary_Dataset_3.xlsx-S1_Gene_sets_full_List-Unnamed_673
Caption: lines and their corresponding parental tissues against 159 published cancer gene-sets (Fig. 3d and **Supplementary Datasets 2**)
Genes (5): H1-2, PRIM1, PTTG1IP, SCIN, UTP3

Column: NIHMS74480-supplement-Supplementary_Dataset_2.xlsx-S1_Gene_signatures_List-Unnamed_675; NIHMS74480-supplement-Supplementary_Dataset_3.xlsx-S1_Gene_sets_full_List-Unnamed_675
Caption: lines and their corresponding parental tissues against 159 published cancer gene-sets (Fig. 3d and **Supplementary Datasets 2**)
Genes (5): ABL1, AURKA, CHTOP, FHIP1A, MIS18A

Column: NIHMS74480-supplement-Supplementary_Dataset_2.xlsx-S1_Gene_signatures_List-Unnamed_676; NIHMS74480-supplement-Supplementary_Dataset_3.xlsx-S1_Gene_sets_full_List-Unnamed_676
Caption: lines and their corresponding parental tissues against 159 published cancer gene-sets (Fig. 3d and **Supplementary Datasets 2**)
Genes (5): CWC27, OR51I1, RFX5, TK2, VPS29

Column: NIHMS74480-supplement-Supplementary_Dataset_2.xlsx-S1_Gene_signatures_List-Unnamed_678; NIHMS74480-supplement-Supplementary_Dataset_3.xlsx-S1_Gene_sets_full_List-Unnamed_678
Caption: lines and their corresponding parental tissues against 159 published cancer gene-sets (Fig. 3d and **Supplementary Datasets 2**)
Genes (5): CENPQ, DAPK2, DPPA3, DTYMK, VBP1

Column: NIHMS74480-supplement-Supplementary_Dataset_2.xlsx-S1_Gene_signatures_List-Unnamed_679; NIHMS74480-supplement-Supplementary_Dataset_3.xlsx-S1_Gene_sets_full_List-Unnamed_679
Caption: lines and their corresponding parental tissues against 159 published cancer gene-sets (Fig. 3d and **Supplementary Datasets 2**)
Genes (5): FIP1L1, LGALS3BP, RPL26, RPS5, UBL4B

Column: NIHMS74480-supplement-Supplementary_Dataset_2.xlsx-S1_Gene_signatures_List-Unnamed_681; NIHMS74480-supplement-Supplementary_Dataset_3.xlsx-S1_Gene_sets_full_List-Unnamed_681
Caption: lines and their corresponding parental tissues against 159 published cancer gene-sets (Fig. 3d and **Supplementary Datasets 2**)
Genes (5): ADGRA3, DNAJC14, EPRS1, GAGE12I, PIK3IP1

Column: NIHMS74480-supplement-Supplementary_Dataset_2.xlsx-S1_Gene_signatures_List-Unnamed_682; NIHMS74480-supplement-Supplementary_Dataset_3.xlsx-S1_Gene_sets_full_List-Unnamed_682
Caption: lines and their corresponding parental tissues against 159 published cancer gene-sets (Fig. 3d and **Supplementary Datasets 2**)
Genes (5): BBS12, GJC3, GOLGA4, SEMA5A, SUPT4H1

Column: NIHMS74480-supplement-Supplementary_Dataset_2.xlsx-S1_Gene_signatures_List-Unnamed_683; NIHMS74480-supplement-Supplementary_Dataset_3.xlsx-S1_Gene_sets_full_List-Unnamed_683
Caption: lines and their corresponding parental tissues against 159 published cancer gene-sets (Fig. 3d and **Supplementary Datasets 2**)
Genes (5): EHF, KNSTRN, SLC29A3, SPANXB1, ZFYVE26

Column: NIHMS74480-supplement-Supplementary_Dataset_2.xlsx-S1_Gene_signatures_List-Unnamed_684; NIHMS74480-supplement-Supplementary_Dataset_3.xlsx-S1_Gene_sets_full_List-Unnamed_684
Caption: lines and their corresponding parental tissues against 159 published cancer gene-sets (Fig. 3d and **Supplementary Datasets 2**)
Genes (5): CD93, DPT, REXO4, SLC23A1, SPP1

Column: NIHMS74480-supplement-Supplementary_Dataset_2.xlsx-S1_Gene_signatures_List-Unnamed_686; NIHMS74480-supplement-Supplementary_Dataset_3.xlsx-S1_Gene_sets_full_List-Unnamed_686
Caption: lines and their corresponding parental tissues against 159 published cancer gene-sets (Fig. 3d and **Supplementary Datasets 2**)
Genes (5): CAPN1, NDUFB5, NRK, RPL15, SLC2A1

Column: NIHMS74480-supplement-Supplementary_Dataset_2.xlsx-S1_Gene_signatures_List-Unnamed_688; NIHMS74480-supplement-Supplementary_Dataset_3.xlsx-S1_Gene_sets_full_List-Unnamed_688
Caption: lines and their corresponding parental tissues against 159 published cancer gene-sets (Fig. 3d and **Supplementary Datasets 2**)
Genes (5): LCN2, NBPF4, NRDC, PDGFA, XAGE1A

Column: NIHMS74480-supplement-Supplementary_Dataset_2.xlsx-S1_Gene_signatures_List-Unnamed_689; NIHMS74480-supplement-Supplementary_Dataset_3.xlsx-S1_Gene_sets_full_List-Unnamed_689
Caption: lines and their corresponding parental tissues against 159 published cancer gene-sets (Fig. 3d and **Supplementary Datasets 2**)
Genes (5): ASAP1, CPQ, EXPH5, FSAF1, KIT

Column: NIHMS74480-supplement-Supplementary_Dataset_2.xlsx-S1_Gene_signatures_List-Unnamed_690; NIHMS74480-supplement-Supplementary_Dataset_3.xlsx-S1_Gene_sets_full_List-Unnamed_690
Caption: lines and their corresponding parental tissues against 159 published cancer gene-sets (Fig. 3d and **Supplementary Datasets 2**)
Genes (5): CYYR1, EPHB3, LINGO2, LRP11, RPP21

Column: NIHMS74480-supplement-Supplementary_Dataset_2.xlsx-S1_Gene_signatures_List-Unnamed_691; NIHMS74480-supplement-Supplementary_Dataset_3.xlsx-S1_Gene_sets_full_List-Unnamed_691
Caption: lines and their corresponding parental tissues against 159 published cancer gene-sets (Fig. 3d and **Supplementary Datasets 2**)
Genes (5): BEX4, FBXW7, GNMT, UBR5, WDR26

Column: NIHMS74480-supplement-Supplementary_Dataset_2.xlsx-S1_Gene_signatures_List-Unnamed_693; NIHMS74480-supplement-Supplementary_Dataset_3.xlsx-S1_Gene_sets_full_List-Unnamed_693
Caption: lines and their corresponding parental tissues against 159 published cancer gene-sets (Fig. 3d and **Supplementary Datasets 2**)
Genes (5): COMMD3, DSP, FAXC, HOXA9, LMO2

Column: NIHMS74480-supplement-Supplementary_Dataset_2.xlsx-S1_Gene_signatures_List-Unnamed_694; NIHMS74480-supplement-Supplementary_Dataset_3.xlsx-S1_Gene_sets_full_List-Unnamed_694
Caption: lines and their corresponding parental tissues against 159 published cancer gene-sets (Fig. 3d and **Supplementary Datasets 2**)
Genes (5): GRAMD1A, MR1, NUP37, RBMY1D, TUBB6

Column: NIHMS74480-supplement-Supplementary_Dataset_2.xlsx-S1_Gene_signatures_List-Unnamed_695; NIHMS74480-supplement-Supplementary_Dataset_3.xlsx-S1_Gene_sets_full_List-Unnamed_695
Caption: lines and their corresponding parental tissues against 159 published cancer gene-sets (Fig. 3d and **Supplementary Datasets 2**)
Genes (5): ARSJ, GET1, GLUL, SSR1, TLCD5

Column: NIHMS74480-supplement-Supplementary_Dataset_2.xlsx-S1_Gene_signatures_List-Unnamed_697; NIHMS74480-supplement-Supplementary_Dataset_3.xlsx-S1_Gene_sets_full_List-Unnamed_697
Caption: lines and their corresponding parental tissues against 159 published cancer gene-sets (Fig. 3d and **Supplementary Datasets 2**)
Genes (5): ANXA2R, CLEC7A, DLG2, DSN1, NBPF8

Column: NIHMS74480-supplement-Supplementary_Dataset_2.xlsx-S1_Gene_signatures_List-Unnamed_703; NIHMS74480-supplement-Supplementary_Dataset_3.xlsx-S1_Gene_sets_full_List-Unnamed_703
Caption: lines and their corresponding parental tissues against 159 published cancer gene-sets (Fig. 3d and **Supplementary Datasets 2**)
Genes (5): HACD3, JUND, RDH14, SLC25A14, WDR17

Column: NIHMS74480-supplement-Supplementary_Dataset_2.xlsx-S1_Gene_signatures_List-Unnamed_704; NIHMS74480-supplement-Supplementary_Dataset_3.xlsx-S1_Gene_sets_full_List-Unnamed_704
Caption: lines and their corresponding parental tissues against 159 published cancer gene-sets (Fig. 3d and **Supplementary Datasets 2**)
Genes (5): HLF, LAMA2, NLRP2, TIPRL, VPS13C

Column: NIHMS74480-supplement-Supplementary_Dataset_2.xlsx-S1_Gene_signatures_List-Unnamed_706; NIHMS74480-supplement-Supplementary_Dataset_3.xlsx-S1_Gene_sets_full_List-Unnamed_706
Caption: lines and their corresponding parental tissues against 159 published cancer gene-sets (Fig. 3d and **Supplementary Datasets 2**)
Genes (5): CCND1, FKBP11, LMNA, NCKIPSD, TMEM229B

Column: NIHMS74480-supplement-Supplementary_Dataset_2.xlsx-S1_Gene_signatures_List-Unnamed_708; NIHMS74480-supplement-Supplementary_Dataset_3.xlsx-S1_Gene_sets_full_List-Unnamed_708
Caption: lines and their corresponding parental tissues against 159 published cancer gene-sets (Fig. 3d and **Supplementary Datasets 2**)
Genes (5): KIRREL1, KPNA3, PTGER3, SACK1H, WRAP73

Column: NIHMS74480-supplement-Supplementary_Dataset_2.xlsx-S1_Gene_signatures_List-Unnamed_709; NIHMS74480-supplement-Supplementary_Dataset_3.xlsx-S1_Gene_sets_full_List-Unnamed_709
Caption: lines and their corresponding parental tissues against 159 published cancer gene-sets (Fig. 3d and **Supplementary Datasets 2**)
Genes (5): LARS2, LRRC42, NCKAP1, PPM1F, STAMBPL1

Column: NIHMS74480-supplement-Supplementary_Dataset_2.xlsx-S1_Gene_signatures_List-Unnamed_710; NIHMS74480-supplement-Supplementary_Dataset_3.xlsx-S1_Gene_sets_full_List-Unnamed_710
Caption: lines and their corresponding parental tissues against 159 published cancer gene-sets (Fig. 3d and **Supplementary Datasets 2**)
Genes (5): CCDC117, MAP2, MARVELD2, NPY2R, RMC1

Column: NIHMS74480-supplement-Supplementary_Dataset_2.xlsx-S1_Gene_signatures_List-Unnamed_712; NIHMS74480-supplement-Supplementary_Dataset_3.xlsx-S1_Gene_sets_full_List-Unnamed_712
Caption: lines and their corresponding parental tissues against 159 published cancer gene-sets (Fig. 3d and **Supplementary Datasets 2**)
Genes (5): MTSS1, PHLDA1, TM2D1, USP34, VPS37D

Column: NIHMS74480-supplement-Supplementary_Dataset_2.xlsx-S1_Gene_signatures_List-Unnamed_714; NIHMS74480-supplement-Supplementary_Dataset_3.xlsx-S1_Gene_sets_full_List-Unnamed_714
Caption: lines and their corresponding parental tissues against 159 published cancer gene-sets (Fig. 3d and **Supplementary Datasets 2**)
Genes (5): KIF1C, NCOA6, PAQR7, PCNA, SLC26A3

Column: NIHMS74480-supplement-Supplementary_Dataset_2.xlsx-S1_Gene_signatures_List-Unnamed_715; NIHMS74480-supplement-Supplementary_Dataset_3.xlsx-S1_Gene_sets_full_List-Unnamed_715
Caption: lines and their corresponding parental tissues against 159 published cancer gene-sets (Fig. 3d and **Supplementary Datasets 2**)
Genes (5): IFITM3, LPGAT1, SASH1, SEPHS1, SLC6A8

Column: NIHMS74480-supplement-Supplementary_Dataset_2.xlsx-S1_Gene_signatures_List-Unnamed_718; NIHMS74480-supplement-Supplementary_Dataset_3.xlsx-S1_Gene_sets_full_List-Unnamed_718
Caption: lines and their corresponding parental tissues against 159 published cancer gene-sets (Fig. 3d and **Supplementary Datasets 2**)
Genes (5): CPE, GPRC5B, OTULINL, PCOLCE2, USP21

Column: NIHMS74480-supplement-Supplementary_Dataset_2.xlsx-S1_Gene_signatures_List-Unnamed_719; NIHMS74480-supplement-Supplementary_Dataset_3.xlsx-S1_Gene_sets_full_List-Unnamed_719
Caption: lines and their corresponding parental tissues against 159 published cancer gene-sets (Fig. 3d and **Supplementary Datasets 2**)
Genes (5): CKS1B, PANK2, PSMD2, TLE1, WDCP

Column: NIHMS74480-supplement-Supplementary_Dataset_2.xlsx-S1_Gene_signatures_List-Unnamed_720; NIHMS74480-supplement-Supplementary_Dataset_3.xlsx-S1_Gene_sets_full_List-Unnamed_720
Caption: lines and their corresponding parental tissues against 159 published cancer gene-sets (Fig. 3d and **Supplementary Datasets 2**)
Genes (5): CNIH4, EXOSC3, NCSTN, PRAMEF4, PTPRCAP

Column: NIHMS74480-supplement-Supplementary_Dataset_2.xlsx-S1_Gene_signatures_List-Unnamed_721; NIHMS74480-supplement-Supplementary_Dataset_3.xlsx-S1_Gene_sets_full_List-Unnamed_721
Caption: lines and their corresponding parental tissues against 159 published cancer gene-sets (Fig. 3d and **Supplementary Datasets 2**)
Genes (5): DUSP4, GNB5, LLPH, SPANXD, TRIM22

Column: NIHMS74480-supplement-Supplementary_Dataset_2.xlsx-S1_Gene_signatures_List-Unnamed_722; NIHMS74480-supplement-Supplementary_Dataset_3.xlsx-S1_Gene_sets_full_List-Unnamed_722
Caption: lines and their corresponding parental tissues against 159 published cancer gene-sets (Fig. 3d and **Supplementary Datasets 2**)
Genes (5): ADARB1, ETV1, TANC2, WBP1L, ZHX2

Column: NIHMS74480-supplement-Supplementary_Dataset_2.xlsx-S1_Gene_signatures_List-Unnamed_723; NIHMS74480-supplement-Supplementary_Dataset_3.xlsx-S1_Gene_sets_full_List-Unnamed_723
Caption: lines and their corresponding parental tissues against 159 published cancer gene-sets (Fig. 3d and **Supplementary Datasets 2**)
Genes (5): CLN8, EYA2, USP30, ZFAND1, ZNF319

Column: NIHMS74480-supplement-Supplementary_Dataset_1.xlsx-S2_PC2_gene_contribution-Unnamed_1
Caption: both technical and biological replicates per patient were almost identical (Supplementary Fig. 4a-b and **Supplementary Dataset 1**)
Genes (97): A1BG, AFP, AHSG, ALB, AMBP, ANGPTL8, APOA1, APOA2, APOA5, APOB, APOC1, APOC2, APOC3, APOC4, APOE, APOH, APOM, BCHE, CD177, CES1, CGA, CPN1, CTAG2, ELOVL2, F12, F13B, F2, F7, FGA, FGB, FGG, FGL1, GAGE1, GAGE10, GAGE12B, GAGE12C, GAGE12D, GAGE12E, GAGE12F, GAGE12G, GAGE12H, GAGE12J, GAGE13, GAGE2A, HAO1, HJV, HPX, ID4, INHBC, ITIH1, ITIH2, ITIH3, ITIH4, KRT7, LPA, MAGEA1, MAGEA12, MAGEA3, MAGEA4, MAGEA6, MAGEC2, MMP7, MTTP, NAT8, PAGE1, PAGE2, PAGE2B, PAGE5, PDZK1IP1, PKLR, PLA2G12B, PLG, PLGLB2, PRODH2, PROZ, RAB25, RBP4, RFPL4B, RHOXF2, RHOXF2B, SERPINA11, SERPINA7, SERPINC1, SERPIND1, SERPINF2, SLC18A1, SLC2A2, SLC38A3, SMLR1, SST, TF, TTR, UGT2B10, UGT2B4, UGT3A1, XAGE1A, XAGE1B

Column: NIHMS74480-supplement-Supplementary_Dataset_1.xlsx-S2_PC2_gene_contribution-Unnamed_2
Caption: both technical and biological replicates per patient were almost identical (Supplementary Fig. 4a-b and **Supplementary Dataset 1**)
Genes (98): A1BG, AFP, AHSG, ALB, AMBP, ANGPTL8, APOA1, APOA2, APOA5, APOB, APOC1, APOC2, APOC3, APOC4, APOE, APOH, APOM, BCHE, CD177, CES1, CGA, CPN1, CTAG2, ELOVL2, F12, F13B, F2, F7, FGA, FGB, FGG, FGL1, GAGE1, GAGE10, GAGE12B, GAGE12C, GAGE12D, GAGE12E, GAGE12F, GAGE12G, GAGE12H, GAGE12J, GAGE13, GAGE2A, GAGE2E, HAO1, HJV, HPX, ID4, INHBC, ITIH1, ITIH2, ITIH3, ITIH4, KRT7, LPA, MAGEA1, MAGEA12, MAGEA3, MAGEA4, MAGEA6, MAGEC2, MMP7, MTTP, NAT8, PAGE1, PAGE2, PAGE2B, PAGE5, PDZK1IP1, PKLR, PLA2G12B, PLG, PLGLB2, PRODH2, PROZ, RAB25, RBP4, RFPL4B, RHOXF2, RHOXF2B, SERPINA11, SERPINA7, SERPINC1, SERPIND1, SERPINF2, SLC18A1, SLC2A2, SLC38A3, SMLR1, SST, TF, TTR, UGT2B10, UGT2B4, UGT3A1, XAGE1A, XAGE1B

Column: NIHMS74480-supplement-Supplementary_Dataset_1.xlsx-S6_Tumouroid_signature_UP-Unnamed_1
Caption: both technical and biological replicates per patient were almost identical (Supplementary Fig. 4a-b and **Supplementary Dataset 1**)
Genes (169): ACAT1, ADISSP, AHCY, ALDH1B1, ALDH4A1, ALG3, APEX1, ATIC, ATP5MC1, AURKB, BANF1, BCS1L, BIRC5, BOP1, C19orf53, C1QBP, CCDC85B, CCDC86, CCNB1, CCNB2, CCT2, CCT3, CCT4, CCT7, CDC20, CDCA7, CDK1, CDKN3, CENPH, CENPM, CENPV, CHLSN, CKS2, CLEC2D, CYC1, DDX39A, DGCR6L, DNAJC9, DNPH1, DPH2, DPM2, DTYMK, ECHS1, EEF1B2, EEF1D, EXOSC4, FBL, FGFR4, FTL, GCAT, GGCT, GGH, GLYCTK, H2AC20, H2AX, HMBS, HMGN2, HNRNPA1, HNRNPA1L2, HSPD1, HSPE1, KHK, KPNA2, LSM2, LYSET, MCM3, MCM4, MCM7, MCRIP2, MDH2, MRPL11, MRPL12, MRPL16, MRPL24, MRPL4, MRPL45, MRPS12, MRPS2, MRPS21, MRPS24, MRPS26, MYC, NHP2, NIFK, NIPSNAP1, NME1, NME1-NME2, NME2, NOP56, NOP58, NPIPA3, NPM1, NUCLEOLIN, ODC1, PA2G4, PAICS, PCBD1, PCCB, PCLAF, PCNA, PDCD5, PEBP1, POLD2, POLR2H, PPIF, PRAF2, PRDX3, PRKCSH, PRMT1, PSAT1, PTTG1, RACK1, RAN, RANBP1, REXO2, RMND5B, RNASEH2A, RPL10A, RPL23, RPL23A, RPL27, RPL32, RPL4, RPL6, RPLP0, RPLP1, RPS12, RPS17, RPS18, RPS20, RPS21, RPS28, RPS5, RPS7, RPSA, RRM2, RUVBL2, SAC3D1, SFXN4, SHMT2, SIGMAR1, SLC25A39, SLIRP, SNAPIN, SNRNP25, SNRPD2, SNRPE, SNRPF, SRSF6, SSBP1, STMN1, STOML2, TIMM10, TIMM13, TIMM8B, TMEM177, TOMM22, TOMM40, TOMM5, TRIAP1, TRMT112, TRMT5, TYMS, UBE2C, UBE2S, UBE2T, URGCP-MRPS24, YIF1B, ZWINT
